Paper: PMC12807869
Source: Rummagene, which extracts columns of genes from supplementary tables. Genes are given as human symbols even where the study used another organism, and not in the table's order.

Column: 41588_2025_2451_MOESM3_ESM.xlsx-S7_Output_DESeq2-Supplementary_Table_7_Output_of_DESeq2_for_differential_expression_analysis
Genes (26): CAPN15, TSGA10, TNRC18, GPR162, SCAF1, SCART1, RPS10-NUDT3, NPIPB7, CHRNE, PRXL2B, NECTIN2, GYS1, SCN3A, NIBAN3, ABCA2, TRMT1, TONSL, FLYWCH1, PTPRK, COL24A1, ARPIN, LOC122526780, ZNF470, HVCN1, TNK2, RUNX2

Column: 41588_2025_2451_MOESM3_ESM.xlsx-S8_Output_rMATS_5_splice-site-Unnamed_1; 41588_2025_2451_MOESM3_ESM.xlsx-S8_Output_rMATS_5_splice-site-Unnamed_2
Genes (184): SRSF5, PILRB, JAML, ANKRD12, DNAJB12, GCA, UBE4A, IRF3, CTDSP2, ANKRA2, NUP98, AKNA, DPP7, EPS15, EIF2AK1, RNF185, MYO15B, DMAC2L, UPP1, ADISSP, CARD16, FCGR3A, TFRC, ZNF185, ARHGAP27, ANAPC5, UBE3A, DLST, ZBP1, ARHGAP45, GAK, TRIM38, HNRNPUL1, CPSF7, TSPAN4, DCAF11, THRAP3, GSK3A, TCF7L2, CHFR, ITGB2, NPL, TM6SF1, SF3B1, CDC27, GNLY, ULK3, RPL35A, CPEB2, CDK17, USP48, HLA-DRB1, RESF1, UTRN, STAT1, BTN2A1, POLR3E, PAG1, HLA-F, UFM1, GRK6, INTS11, MIGA2, RANGAP1, RGL4, DDX56, TCF7, CIAO3, FCRL1, UBE2D3, ZFPL1, HNRNPH1, VDR, BTNL8, ACAP1, MIA3, SEMA4A, NLRP1, MTO1, SRSF10, PLCB2, SUN2, AGTRAP, CLSTN1, ITGAX, SF3B3, DGKA, TMEM138, FES, UBE2J2, ZNF384, SBDS, CANX, TFDP1, ZNF680, ASAP1, ITGB1BP1, SULF2, TECPR1, POLD4, TAFAZZIN, CASS4, PFKM, PADI2, COQ8B, CLEC2D, ESYT2, UBQLN1, DMAP1, YY1AP1, PPP2R2D, CPSF3, NME2, RPS15A, CRY2, APBA2, HDAC6, MUS81, TBC1D9B, FARSA, CAPN10, ARHGAP26, CASP1, PRKCD, TLE3, CEP170, MALSU1, ABHD17A, GMPPB, MME, THOC2, ABCD4, RPL9, CDC123, HP1BP3, ERAP2, POLL, RMND5B, SMARCB1, MPV17, OCIAD1, MAPK13, JAK2, UPF1, PISD, CHMP1A, ACSL6, ACAA1, SNX6, GIT2, LYN, TMEM120A, MTA1, ZBTB16, ALG13, ADPGK, FKBP8, DIS3L2, WDR45, ATF6, CORO7-PAM16, PARP12, FCMR, TP53, DGLUCY, BCL3, COMMD6, HNRNPK, SERPINB1, RBM39, MPLKIP, DOCK8, CC2D1B, PIGS, MAEA, AP1G2, HGS, XPO1, SRSF7, TSC2, CMTR1, WDR26, LCOR, MRPL18
